Paper: PMC5762512
Source: Rummagene, which extracts columns of genes from supplementary tables. Genes are given as human symbols even where the study used another organism, and not in the table's order.

Column: oncotarget-08-112313-s003.xlsx-P896_Germline_Variants-SYMBOL
Caption: annotated by Variant Effect Predictor (VEP, from Ensembl) [40] as having high functional impact (**Supplementary DataFile 2**)
Genes (171): DNAH2, BECN1, NEBL, TP53BP1, BAHD1, POLA1, IGSF1, CC2D1B, ASAH1, CTTNBP2, SLC46A2, RPL36AL, CACTIN, PTAFR, FMO4, ADGRL3, ACOT12, PTGIR, SLC27A1, INSC, TTLL12, SRPX, OSBP2, PIEZO2, AGXT, CCDC88B, SRCAP, FCHO1, SYNPO2L, MYO15B, SH3RF2, PDZD7, ZBED5, USP42, SIX1, ATP10B, AGT, CCDC141, GBP7, AGRN, PTCD3, DUSP23, ZBTB17, RBM20, COA3, ATP2B2, PIK3R2, WDR90, IFNA7, CHURC1, PCDHGA9, VDAC2, ICAM5, SIMC1, FZD9, DMWD, SPTBN2, ABI3BP, KANK4, AHI1, CDK12, LRRTM1, MROH2A, ZMIZ2, EVPL, A3GALT2, OPALIN, TFDP1, SCN9A, CFAP46, ARRDC1, NOTCH1, GORASP1, SPATA31E1, PRAG1, SH3TC2, OR4D11, C1S, AKAP13, FCGBP, AFAP1L2, ATP2C1, ALG10B, MYH9, RGS3, ABHD15, LY75-CD302, ADAMTSL5, PRKAG2, TRPV5, MYH11, RANBP9, SCP2, MOGAT2, VCF1, OR8I2, TRPM4, CEACAM5, CFAP53, KDM1B, ARFGAP2, ANKRD12, SYMPK, ACSM5, VANGL1, PSMA8, SERPINB6, CREB3L2, DOCK10, HDLBP, DDX59, PLA2G4F, NPVF, LOXHD1, SYT12, TTN, FLG, LCMT2, ZNF462, DNAH10, CCAR1, FLT3, SMTNL2, SOX30, TNS1, CIB4, MYOF, CUX1, FTCD, DLL1, ABTB1, ERN2, DTX3, PRX, GNAO1, PLOD3, TANC1, SCN2A, SCUBE1, FAM117B, ST14, H1-1, LDLRAD3, CCDC170, CHRND, ABCA2, ACAA1, INSM2, SLC66A2, CCT8L2, SYCE3, PSG6, ANKRD33, ADRA2B, E2F7, CFAP107, FCRL3, IQCN, ANO2, PCF11, TNS3, CACNA1C, POF1B, PLS1, CHL1, NALCN, ZNF783, OGA, TPH1, RALGAPA2, USP4

Column: oncotarget-08-112313-s003.xlsx-P896_Germline_Variants-Gene
Caption: annotated by Variant Effect Predictor (VEP, from Ensembl) [40] as having high functional impact (**Supplementary DataFile 2**)
Genes (169): MYOF, NALCN, RGS3, LY75-CD302, TTLL12, SPATA31E1, PSMA8, SMTNL2, ABCA2, NOTCH1, FZD9, DTX3, SCN9A, PLS1, ATP10B, INSM2, CCT8L2, CCDC88B, AGXT, DDX59, AGRN, SRPX, PTCD3, ARFGAP2, OSBP2, ADGRL3, COA3, PRX, ACSM5, CIB4, SERPINB6, PCF11, INSC, ARRDC1, ZBTB17, SLC27A1, SYCE3, OR4D11, SYT12, CHRND, ATP2C1, LRRTM1, PRKAG2, ST14, CCDC141, TNS3, FLG, TFDP1, MYH11, RPL36AL, OR8I2, FAM117B, CC2D1B, CUX1, CDK12, ABI3BP, SH3TC2, POLA1, GBP7, TNS1, PLOD3, PCDHGA9, VANGL1, SYMPK, ANO2, C1S, NEBL, ICAM5, IFNA7, BECN1, WDR90, SCN2A, CTTNBP2, TANC1, SCUBE1, DNAH10, ZMIZ2, DNAH2, TTN, PTGIR, SIMC1, SCP2, ZNF783, ADAMTSL5, ALG10B, RANBP9, SOX30, C4orf54, ANKRD33, NPVF, ACOT12, KDM1B, FCRL3, PIEZO2, H1-1, RBM20, ERN2, CHL1, CREB3L2, ACAA1, LOXHD1, POF1B, LCMT2, RALGAPA2, LDLRAD3, IGSF1, MROH2A, GORASP1, ZBED5, ATP2B2, CACTIN, PLA2G4F, EVPL, CFAP53, TP53BP1, FMO4, CFAP107, AHI1, PDZD7, FTCD, SYNPO2L, FCHO1, OGA, SIX1, DLL1, SLC66A2, AKAP13, ANKRD12, ASAH1, CCDC170, PTAFR, ABTB1, USP42, FLT3, PIK3R2, AFAP1L2, HDLBP, TRPM4, TPH1, KANK4, SRCAP, ABHD15, E2F7, CACNA1C, TRPV5, DOCK10, DUSP23, CCAR1, IQCN, CHURC1, MYH9, MYO15B, A3GALT2, CFAP46, SPTBN2, ZNF462, AGT, BAHD1, GNAO1, VCF1, SH3RF2, VDAC2, DMWD, SLC46A2, USP4, CEACAM5, MOGAT2, OPALIN, PSG6

Column: oncotarget-08-112313-s003.xlsx-Functional_Annotations-Gene
Caption: annotated by Variant Effect Predictor (VEP, from Ensembl) [40] as having high functional impact (**Supplementary DataFile 2**)
Genes (174): POLA1, ABCA2, NUTM1, MROH2A, SYT12, SYMPK, COA3, GNAO1, BECN1, PRAG1, ATP2C1, LCMT2, ARRDC1, INSC, TFDP1, ZBTB17, MOGAT2, OGA, DUSP23, FLG, TPH1, SYCE3, CCT8L2, CIB4, ADGRL3, SH3RF2, ST14, PRX, CCDC141, PSMA8, CDK12, ZNF783, AHI1, ATP2B2, ADAMTSL5, CHL1, SPATA31E1, DOCK10, PCF11, DNAH10, ZMIZ2, PTGIR, ICAM5, ATP10B, RALGAPA2, AFAP1L2, RPL36AL, PDZD7, ABTB1, SERPINB6, ACSM5, FCRL3, POF1B, LDLRAD3, CACTIN, RGS3, NALCN, ERN2, CTTNBP2, CUX1, CCDC88B, SMTNL2, KANK4, EVPL, NPVF, TRPM4, H1-1, ZNF462, TTLL12, SH3TC2, ABHD15, FOS, CCAR1, ACAA1, AGXT, FAM117B, KDM1B, TTN, IFNA7, SIX1, SCUBE1, FLT3, AGT, AGRN, SLC46A2, CHRND, SCP2, OR8I2, NEBL, LRRTM1, ADRA2B, SCN9A, SLC27A1, PLA2G4F, ALG10B, FCHO1, VDAC2, SOX30, BRD4, CACNA1C, MYO15B, TP53BP1, PIEZO2, PTCD3, ANO2, TNS1, CFAP53, PRKAG2, ANKRD12, IQCN, E2F7, MYH9, ARFGAP2, PIK3R2, OSBP2, FMO4, SRPX, AKAP13, SPTBN2, INSM2, DTX3, CFAP46, LOXHD1, CC2D1B, PTAFR, IGSF1, ABI3BP, HDLBP, ZBED5, DMWD, PLS1, SIMC1, NOTCH1, SYNPO2L, SLC66A2, TRPV5, RANBP9, PLOD3, C1S, TANC1, USP42, FCGBP, VANGL1, SRCAP, MYH11, ASAH1, LY75-CD302, ACOT12, MYC, CEACAM5, FZD9, VCF1, BAHD1, DDX59, OPALIN, PCDHGA9, DNAH2, PSG6, OR4D11, CHURC1, TNS3, GORASP1, MYOF, DLL1, CREB3L2, GBP7, USP4, CCDC170, FTCD, SCN2A, WDR90, RBM20, ANKRD33, CFAP107

Column: oncotarget-08-112313-s005.xlsx-High_Stringency_NMC_Variants-SYMBOL
Caption: each sample in regard to predicted functional consequence (Figure 6A, Supplementary Figure 2 and **Supplementary DataFile 4**)
Genes (111): SLC51A, HSF1, ZNF418, TTC6, PPARGC1B, SLC17A8, PFDN5, DMXL1, ARL4C, ASPG, HELZ, NFKB2, PTPRT, ATP8B2, EGFLAM, LRP1, FRG2C, OR2T8, INTS4, MED16, IGSF22, SETDB1, SDHA, OR2L13, RADIL, RABEPK, CASZ1, PCCA, SUGCT, C3orf80, GSK3B, PASK, NEUROG1, TTN, TRIP12, ACSS3, SH2D4B, ATP5PF, MAPKBP1, COX7A2, ZNF845, KRTAP13-2, ATP13A5, RECQL5, MMP26, ATAD3B, TMEM117, BCOR, EPX, GRAMD1B, LCAT, CCDC78, CMTM3, RXFP2, UTRN, PIAS2, PDGFRA, ARSD, PRXL2A, CLIP1, HEXD, EIF4E2, ZNF534, GSTM5, OR8D4, HYDIN, DYNC1H1, NDUFB8, SUSD3, PPP1R12B, APH1B, KAT5, SMARCA1, PPP1R3A, TOMM6, MLLT10, TVP23A, POLD4, HLA-DQB2, HECW2, FOXRED2, METTL27, FXN, SORCS3, RNF133, OR6Q1, BACH1, TP53, TFAP2C, ABLIM2, PCDH7, SMTN, XIRP2, PLPP1, KL, KRTAP26-1, ECT2L, SORCS2, IRF7, MRPL9, PPEF2, MAGI2, SHANK2, MLYCD, SH2D7, SEMA4C, PSMD12, HCN1, ZNF334, SRBD1, RAPGEF2

Column: oncotarget-08-112313-s005.xlsx-Gene_Functional_Annotation-Gene
Caption: each sample in regard to predicted functional consequence (Figure 6A, Supplementary Figure 2 and **Supplementary DataFile 4**)
Genes (126): CFAP206, SEMA4C, NDUFB8, RECQL5, TRIP12, OR8D4, TTC6, SH2D4B, EIF4E2, CMTM3, HLA-DQB2, ARL4C, MED16, SRBD1, PRXL2A, PSMD14, ATAD3B, NEUROG1, PFDN5, SDHB, INTS4, POLD4, TP53, RABEPK, NUTM1, CCDC78, AXIN1, DMXL1, BCOR, IGSF22, DYNC1H1, MLYCD, HECW2, MDM2, TVP23A, FOXRED2, ZNF534, SLC17A8, PPP1R12B, ASPG, CASZ1, METTL27, ABLIM2, ATP13A5, HYDIN, ECT2L, SH2D7, BRD4, OR6Q1, PCDH7, MRPL9, SDHA, PPEF2, BACH1, ZNF418, PDGFRA, ATP8B2, NFKB2, KAT5, EGFLAM, RXFP2, TTN, GSTM5, NCOA3, RADIL, SLC51A, MMP26, PPARGC1B, MAGI2, CDKN1A, CTNNB1, RNF133, TMEM117, HEXD, MAPKBP1, TFAP2C, JUN, PCCA, PLPP1, HCN1, ARSD, IRF7, XIRP2, PASK, SORCS2, KL, GRAMD1B, RAPGEF2, KRTAP13-2, ACSS3, SUSD3, SMARCA1, SMTN, OR2L13, PFDN2, KRTAP26-1, MYC, ZNF845, GSK3B, ZNF334, LCAT, SHANK2, FXN, PTPRT, PSMD3, UTRN, HSF1, PSMD7, PIAS2, PSMD12, TOMM6, ATP5PF, MLLT10, CLIP1, PPP1R3A, LRP1, FRG2C, OR2T8, SETDB1, SORCS3, C3orf80, EPX, APH1B, HELZ, FOS, COX7A2

Column: oncotarget-08-112313-s004.xlsx-Summarized_Heatmap-Unnamed_0; oncotarget-08-112313-s004.xlsx-Variants_Shared_Between_Samples-SYMBOL
Caption: each gene thus typically affected by only a single mutation (full list provided in **Supplementary DataFile 3**)
Genes (6): TTN, ZNF717, HYDIN, VCF2, RECQL5, KIR2DL1

Column: oncotarget-08-112313-s004.xlsx-Baseline_Deleterious_Variants-SYMBOL
Caption: each gene thus typically affected by only a single mutation (full list provided in **Supplementary DataFile 3**)
Genes (2067): PFDN5, AKR1B10, ASPG, ZNF44, TCAF1, AFP, EHD4, POLE, MUC15, GPHN, OPLAH, DEFB112, H1-6, ALOX15B, HERC1, TMEM70, BKGD, MATR3, NR1H4, LRP2, BBX, TMTC3, ERCC2, NCOR2, MGMT, NCOA3, DNAH1, GAD1, TTLL4, NTNG1, IRAG2, PI3, BOC, EPB41, FN1, TIMM10B, DCSTAMP, LTK, PIK3CG, VCF1, GABBR2, MYOCD, PRR14L, MAP4K1, MTMR11, EVC2, MAPK11, CSNK1G2, ADAMTS8, ZNF268, TBCB, NBEAL1, CYP4F11, HOXD13, KMT2B, DAB2IP, CGNL1, ANPEP, OSBPL5, KRTAP5-8, ARHGEF38, GLDN, PLB1, PRSS38, SH2D3A, CFAP298, HCN1, ZXDC, OSBPL1A, CDC27, SPOPL, PLEKHG3, NEUROG1, MAB21L3, TFAP2C, RADIL, GEMIN5, PLD2, HNRNPA0, SPINK5, LAMC3, CRB1, HYDIN, CTTNBP2, PKHD1, NHP2, FRMPD1, TLR1, SLC15A4, LAYN, DIS3L, CDCP2, COL11A1, SNTB1, AXIN2, GRK4, PEAK1, KCNMB2, AIG1, CPA5, RABEPK, ATP10A, NUDT12, ALKBH4, PHOX2B, UCKL1, OR8D4, UCP2, CFAP44, DCDC1, GLYATL2, PML, TMCO4, GJB2, ADM5, PCDHA12, LRRC41, SLC35E3, RTN3, FBN3, NHLRC3, GK2, ZNF416, R3HCC1, MAFA, CARD10, ONECUT2, KRTAP11-1, PNPLA3, CADPS, SENP6, ABCC3, TRMT10B, LRTOMT, ZNF608, ARHGEF18, CYB5D2, SMIM1, TIMCC, LMNTD2, MTR, PSMD6, AHNAK2, NOTCH3, PRR23E, MICALL2, FRG2C, ITGA2, KRTAP13-2, MASP2, DLX6, MAPK4, ST18, TVP23A, WDR86, LHX3, MYH7B, C3orf62, PBXIP1, TMEM273, PREX1, EGFLAM, SHANK2, PIEZO1, UPP1, NDC1, ADRB2, CHAF1B, TUBA3D, TMEM174, AP2A2, TET2, ATP2B2, ITGB3, ACRBP, PTPRT, DCDC2C, MLLT10, ARHGAP31, MYH11, ADAM11, MANEAL, UBR4, MYO1A, EPG5, TSKS, XIRP2, NDUFB8, ADI1, ATP13A5, LRCH3, C1orf185, RAPGEF4, GPRC5D, CACNA1H, RPAP1, SLC9C1, MEGF8, NFKB2, ZNF687, LRP1, C6orf89, FRG1, KMT2D, DYNC2H1, YLPM1, PPP2R5E, SASH3, DHX34, LAMB1, DST, PATJ, CENPP, MYG1, COL4A4, TAF1L, ANKRD23, PKD1, PES1, TEKT4, NFATC3, STEAP1, CREBBP, PPP1R9A, TNFAIP6, KRT82, DMGDH, FGD6, MINDY2, GAB2, ZNF799, ARL4C, B4GALNT4, MMP26, GIMAP2, CLCA4, KRTAP26-1, SCMH1, OR5AK2, PPARGC1A, EIF4EBP1, TEKT5, VWC2, PLPP1, SLC22A7, ZNF559, PDE4DIP, ITGA1, TEP1, OR2L13, OR2T8, DNAH8, TSNAXIP1, COL6A6, SAMD9L, NLRP11, ANXA6, PLA2G6, H2AP, COL19A1, CASKIN2, RBP3, ACCSL, TNFRSF13B, MYO18B, OR10J5, ZSWIM6, PIWIL3, CTNND2, RAPGEF2, VARS2, COL24A1, PLA2G4D, HLA-A, ARID5B, CTSB, VAC14, ALKBH1, HELQ, PRDM7, ZC3H13, B3GNT4, POLRMT, RAB24, CCDC89, CHL1, KCNJ11, DPPA5, PIK3C2G, HAL, PHKG1, DRAXIN, RNF40, TMEM200C, SNAP25, LRFN2, ENDOD1, CC2D2B, SLC45A4, SOX30, NSL1, IRF2BPL, SP9, SELENBP1, PIMREG, NKX2-3, PRM2, ZDHHC8, FHL5, VCPIP1, FBXO33, PANX3, ZKSCAN7, SNPH, NHSL1, CDHR5, CBS, ADAMTS16, OCA2, ADAMTS14, TTC6, C12orf75, COMMD3-BMI1, SOSTDC1, KIAA1549, ZFP14, CMYA5, ASXL3, ENOX1, SDHA, DCHS1, DOLK, VPS11, TYK2, MRPL40, ZSCAN10, DNAH10, STXBP5L, TTC8, LRATD2, ADCY10, SDSL, RYK, ADAMTSL5, NOD2, NBEAL2, SEPTIN6, HLA-DQB2, MKI67, OR2J3, TALDO1, MINPP1, HCLS1, CYP7A1, RETREG3, LMNA, DTX2, ERBIN, MAGEF1, SYT3, NLRX1, BDP1, RAP1GAP, TUBGCP6, GPD2, CHAT, ENTREP2, EIF4G1, MROH9, FHL1, BRPF1, ESR2, CCNDBP1, AP5B1, CAD, CD7, PINK1, DBN1, CARD9, OR51M1, GSTA3, GRIN3B, MED15, AKAP11, RASSF7, PER1, TCF4, APH1B, TENM2, ZNF778, DNAH5, CCT6A, COMMD7, KANSL1L, TMEM81, ARHGEF5, TTI1, AMER3, PCDHA6, PLCD4, CELSR3, WDR87, RHOBTB2, CEP95, TTC16, HHATL, CHRNA6, TRPM4, NOL6, SELENOO, TOP3B, UCHL3, TNIP1, CORO6, MBD5, DHRS2, FAM13B, COL8A1, STOML3, MAGEA3, ZNF716, JAZF1, UTP20, GRM7, KRT34, CUBN, ABCC6, MYH3, VCAM1, CCDC60, ROBO3, CYP2D6, DHX37, CDKN1A, ADAMTS1, CNTN6, RPGRIP1L, PLA2G2A, AAGAB, EFCAB6, IL11, POLR1F, DDX27, SH3BP2, HMCN1, FBN1, CAPN11, AK9, ARL6IP1, MYO7B, CPT1C, OGFOD1, GLT1D1, NWD1, ADAP2, GBP5, WDR7, PCM1, C2CD4D, RIMS1, SLC13A3, STEAP2, MUC19, SCN4A, AZU1, IARS2, SYNM, COL7A1, HEATR5B, SGK2, MYH14, SPEN, ATP6V0A1, IFNW1, CYP26C1, SH3TC1, LY75-CD302, TDRD15, IPO5, PRELID3B, CACNA1S, ROCK1, TBC1D1, CADM4, HSPG2, SH3RF2, NRBP2, SRSF7, HMCN2, MAP1B, ZPR1, ELOA2, PPM1L, DNAH2, TPX2, SPINK7, CFAP119, CDH10, ITIH4, CCDC158, ZNF471, HIVEP1, IRF7, TSPOAP1, BRME1, SIRT4, ITPRIPL1, PLEKHG1, TSSK4, CIC, NAV2, DCAKD, RECQL5, C20orf96, PLAT, ELN, HAUS8, CAPN7, ARHGAP35, TMEM260, PIWIL1, GNPTAB, FYCO1, NEURL4, CCDC78, SLC16A10, DSC1, CLEC4G, RBFOX1, SIPA1L3, SYDE1, NLRP6, UNC80, KIF7, KANK4, DNAJC25, NAB2, NUBPL, FAM168A, OR5D18, TAS2R43, KIF1B, FOXD2, SHOC1, ICAM3, POPDC2, PRDM1, NAA35, CSF3R, RACGAP1, ATAD3B, ARSH, CCDC30, MARCHF10, ALDH4A1, FRS2, MRPL9, ELP3, PRKCSH, HLA-DRB5, NTN4, CIDEA, MSH3, TP53BP2, TRIM21, GALNT7, TSC2, ADAM15, IRAK3, DMRTB1, ZNF534, SMPD1, KRTAP13-1, GRIN2A, MAPK12, GPSM2, WDFY4, TOPORS, ZNF543, OR4C3, AP4B1, PLPPR3, LYSMD2, LIMCH1, BAX, IGSF22, ARAP1, KANK3, PASD1, THEM6, ARHGAP5, PSD4, MUC6, KLHL28, FAM8A1, CACNA1A, NDUFAF5, ASTE1, GPBAR1, EEIG2, VCF2, ZC3H3, LAMA3, OR1Q1, CHD7, FHAD1, CYBC1, LCE1E, NPDC1, DSCAM, RASSF8, KIF27, SACS, ZNF333, TRMO, GRM6, MYH2, ZNF174, SYNC, ATP11A, MYZAP, FCSK, ALG3, GRM8, CEP164, NRDE2, DNMT3B, SULF1, HEXD, INMT, LAMC1, COX7A2, LRPAP1, VPS13A, ZNF282, SEMA4C, UBN1, SMTN, TOMM6, AKAP8L, MN1, CCZ1B, HS6ST1, ZACN, CCDC106, NAA11, COL10A1, RTTN, HPSE2, NPAS3, SCAND3, ZFHX3, HCN4, LIN9, EPC1, ACIN1, OSBPL7, LSS, WIZ, KCNN3, PHC3, ABCA12, DRICH1, PASK, WASHC2C, PLPP4, PLA2G4B, PMF1-BGLAP, CCDC47, ABCA4, PZP, MIOX, KIR3DL3, ALDH16A1, CAPN12, SSH2, IHH, MPP4, MAPKBP1, FBLN7, LATS1, ZFR2, SYT16, L1TD1, WDR35, OR2M3, CDH23, SPATA31E1, CHIA, TNRC6C, EFHB, BOLL, SPTB, MTDH, ACE, ENTREP3, TELO2, ABHD15, CST8, RGS12, SRCAP, METTL18, TPRX2, AOX1, SPARC, RREB1, AP5S1, ZNF462, KNTC1, ENPP1, FAT3, INPP5J, TUSC1, MRPS5, SNTG2, FOXC2, ZNF142, GPRC6A, DYM, MAGI2, FSHR, INSC, PDPR, HECW2, DMBX1, DOCK6, UTRN, TCTN2, TRIP12, TSHZ1, AUTS2, STRN, MCOLN2, PROKR2, FOXR1, WDR11, TCF3, GIMAP5, DUS3L, FOXRED2, APOB, SPECC1L, ADAM30, AKIRIN1, FOXN3, ZNF157, GSDMD, SETDB1, ANK2, ERI2, ELK3, MUC17, BACH1, NSD2, MAGEB18, BCOR, TBC1D2, ANXA9, HPS6, MAP4K3, NLE1, POM121L2, USP48, MUTYH, HOXD11, DLGAP3, PILRA, ZNF628, CDC42BPB, EP400, ADAM32, NEURL2, PPARGC1B, A4GALT, SPTBN2, OLFML1, MECOM, EEF2K, TSNARE1, RCBTB2, KRT15, SUN2, TIMELESS, RETN, ALMS1, PLEKHA5, ZFHX2, HDAC7, PIGG, ERMN, TIAM2, LENG9, CLEC18B, CFAP221, KATNIP, TAF1C, AMPH, FBLIM1, SLC12A3, ADPRHL1, CILP, FAM186A, EDNRB, MPHOSPH10, TSHZ3, CXXC1, ATP5PF, QTRT2, OR52E2, ENOSF1, MYO5B, THSD7A, CCDC90B, AGRN, HPD, PRKD1, HAPSTR1, CNTNAP2, ECD, NKD2, TMEM106A, STRA8, ATP8B2, FBXW9, AP1M2, MC3R, PAAF1, PTPN13, PCDHA9, ADGRG2, GSTT2, CLASP2, PRSS3, ANK3, ZNF439, MINDY1, SPICE1, ACOT4, KIR3DL1, ABCG2, AKAP12, NRAP, BTBD16, ZC4H2, IGFN1, TBC1D10B, AMBRA1, MRM3, DMXL2, ZNF536, ADGRV1, TNXB, MTMR3, NOS3, SLC27A4, PPFIA4, WDR3, LEUTX, ABCC2, PLEK2, ZNF730, FCRL5, CACNA1C, NEK4, NT5DC3, CDKL2, LCAT, GPT, SNX29, FRAS1, ARID1A, P4HA3, C2CD3, GBP3, FKBP15, SLC7A9, SIRPB2, ZNF648, GALT, CIMAP1C, LRRC8E, CFAP61, GBGT1, TOGARAM1, RXFP2, COL2A1, SYNE2, NOBOX, GGN, PLCL2, SPAG16, MYO9B, SPTA1, PKLR, CCDC121, TNFRSF8, C6orf47, RP1L1, CDKL4, OR13C8, CHPF2, SRSF12, GRIN3A, NFATC4, ZNF155, STAB2, PRMT2IP, ANKRD30B, OR10T2, AGAP1, MIMS2, EPSTI1, ADRA1A, RGS1, CMTM3, SPTBN5, RBM6, RERGL, DEPP1, ASTN2, LIMS2, FBXO2, CCDC180, RGSL1, DHX29, FOXF2, TUBGCP4, PRPF40B, EPYC, ZNF717, SPRR4, FOCAD, ZBP1, MUC5B, FOXA2, TAP1, INTS1, OR5M9, GAB4, NUP153, PSMB8, TACR3, PLXNA4, TNRC18, CDRT15, ZNF618, LAMB3, TCHH, STKLD1, DENND5B, ABTB1, XPNPEP3, RPL7, CPQ, EPPK1, METTL22, ACP6, ABTB3, ADCY7, ZNF564, APOBEC1, ZNF418, ACSS2, WDR62, MYO7A, RAPH1, TRPM2, KIF4B, ADAD2, NPM3, RMI2, STRIP2, CHRND, CNTN3, IPO4, TROAP, CPNE9, NLRP1, EIF4E2, M1AP, ATP13A2, OR14C36, IGF2, ADGRF4, OSBPL9, SLC27A6, PTCH1, RRBP1, OR4C12, OBP2A, CYTIP, TSTD2, CACNA1G, SH2D4B, FAM13A, FXN, H3C6, ADD3, CLUH, CFAP251, GADD45GIP1, RBL2, COL15A1, ZDHHC6, POLM, TRIP10, PRDM2, ZNF77, DHX57, CSTF2T, PAPPA, FCGBP, SIDT1, TTC38, FMNL1, OGFOD3, CSH2, TJP3, CNGA4, TTC28, FCRL4, LETM2, MTMR12, ESF1, APOBR, TMEM131, ATP10D, ZCWPW1, LRP1B, CA2, SPATA25, CCDC191, AWAT2, NUDCD2, BRCA1, SYNE1, KCNC2, SMARCA4, NUP35, ZNF703, PRELP, TMEM131L, LRRFIP2, MAP3K11, EPPIN-WFDC6, EMID1, LCE4A, NPL, PIAS2, SUGCT, KIR2DL1, LTB4R2, TLN2, SPDL1, FUT2, DLGAP4, RASEF, MAD1L1, POP1, NIPSNAP3B, CCSER2, ASB2, USP37, SYNGR4, RSRP1, HSF1, PALLD, SAAL1, PER3, WDFY2, SCARF1, SLC6A18, DYNC1H1, ZNF219, NDUFV3, KLK5, METTL21A, GPR37, GNAT2, RPS27A, TIA1, FSIP2, DHCR7, SOS1, LINGO1, TEDC2, GOLGA3, USP45, SMG1, DGCR8, TIMM22, KRT2, FZD9, SPOCD1, NBAS, CHAD, B4GALNT3, DNHD1, MUC20, PRKRA, UGT3A2, OLFML2B, RNASEL, SPHKAP, PDE6A, NLRP12, ATG13, GFM2, SPIB, NFX1, APC, PIEZO2, SELENOI, MCEMP1, IL16, KIAA0319, HELZ, ETS2, ZNF454, MDN1, NAXD, FBXL19, WNK1, PDIA3, STARD9, ASXL2, TOB2, PIK3C2A, FHL2, SLF2, THSD4, DNAH3, S1PR2, CYP2C19, SALL3, FLRT1, KRT16, MYH1, DCHS2, ADGRL2, MIA2, SVIL, PDGFRA, PJVK, CAMKK2, CHRM4, RHEX, DIAPH1, CUX2, N4BP3, FBLN1, EXOC4, CYP39A1, H2AJ, KRTAP10-5, CASZ1, ACTMAP, PCCA, FAT4, THAP6, SEMA3F, CYTH4, RHD, DEFA5, CNTNAP3B, TRIO, MUC16, ERAP2, TRPM8, ANO9, TTC9C, MYO10, RNF224, NECAB2, CLMN, PECR, CHRNA5, IMPDH1, KLHDC7A, GTSE1, ATF7, DNAJC4, TBC1D10C, FASN, TBC1D9B, CORO7, STPG3, PGLYRP3, PLSCR1, PLEKHA4, NT5E, RFTN2, ANKLE2, ARHGEF16, CAPRIN1, ABLIM1, CHD3, LONRF3, FNDC1, BAG3, SPATA31H1, KLHL33, MYO1H, AHNAK, TAS1R1, ZHX2, CEP57L1, NOSTRIN, DNAH11, FA2H, KIF26A, KLF17, ERCC6, SNX32, RIOX2, WHRN, CLTA, IGDCC3, RC3H1, ZEB2, ATL2, MOCOS, KRT78, STARD7, IMP3, HK3, RELN, HIPK2, RPE65, SLC28A2, CDCA2, SCYL1, EXD3, CLIP1, MPO, DNAJB8, HMG20B, ARL10, ICAM1, ZNF407, BTN2A2, ZNF585B, HSPA13, CPS1, ZFHX4, DDX19B, TENM4, ANKZF1, RECQL, OR5D13, KRT38, TUBA3E, ZGRF1, ZNRF3, DONSON, SARM1, FBXO41, OR10AG1, CCDC148, AKAP14, CPT1A, CEP41, ERAP1, SLC34A1, BHLHE22, PALM2AKAP2, ZNF516, ARRDC4, TRAK1, IL17RD, KRTCAP3, SH2D7, ITGA11, MYH4, EMILIN1, GCC2, AKAP13, MAGEC1, WDR76, MYT1L, LMNTD1, CD38, PLA2G4F, SNX8, COL4A2, TCEAL2, FGF21, FRY, SH2D3C, PIAS4, PREX2, NSG2, CARS2, PRKDC, SMAD6, CROCC, CFAP45, TRIM6, ZNF518B, ARID4A, SMPDL3B, NFRKB, FRMD7, NELL2, DISC1, NPC1L1, SLFN12, PKP2, ZMYM2, ZNF746, ZNF343, PPP1R10, CD6, CDIPT, AKR7L, BRAT1, AIF1L, CDH8, TCP11L2, VWF, SSX2IP, SYNE3, EPHX3, PGM1, TRMT44, ZKSCAN8, ANKHD1, ART5, ITGAD, OR4M2, HEATR4, FAM47A, AVIL, RHBDD1, MST1, CC2D1A, DUOX2, FMOD, KRT37, FER1L6, LAT, ANKRD44, BLM, PPP4R1, PCDHGB6, MYL5, DIS3L2, SORCS2, HLCS, ANKRD11, TOP2A, GLB1L3, DNAH17, ARHGAP30, RARS2, OR52E6, SMTNL1, PARD3B, CCDC88C, TMOD1, DNAAF3, MYRFL, CRISPLD2, BAIAP2L2, TTN, GREB1L, PFAS, STK10, PSMD12, STARD13, MRPL38, ABCA13, KANSL1, NEBL, SLIT1, PAPLN, LIPC, ANKDD1A, XPC, RNF17, OR52M1, FBXL13, ARFGEF2, ACO1, ST6GALNAC3, GOLGB1, CUL5, SNX17, EMSY, PSORS1C2, KLHL9, ETV7, KCNA10, MTBP, CRYZL1, PSG11, PTPRM, AADAC, CSMD3, PRG3, ACSS1, CEP350, KCNQ3, NOTCH4, MYBBP1A, HRC, MTHFSD, MISP, SPECC1, GFRA2, RASGRF1, EFCAB14, NFATC2, CEP290, PKDREJ, ERGIC1, EML2, COL18A1, AVPR2, CASP9, RAI14, BLTP2, PPP1R3A, RBM12, LGALS3BP, EVPL, SLC7A14, SACM1L, CFAP54, ZNF510, MAML3, MUC3A, ATAD3A, FBXW4, APBB1, SNAPC3, MYRF, LDLRAD2, MIDEAS, NDUFS3, PDIA5, IGSF10, RYR3, KRT72, LHX8, NXPE4, ADAMDEC1, SEPHS2, ULK4, POLD4, COL6A5, PPEF2, SMCR8, SPATA31F1, STAU2, KRT1, GIMAP7, AXDND1, GPR158, REST, L3MBTL3, ARFGAP2, SDK2, JAG1, TNNT3, HMMR, N4BP2L2, TNS3, ALS2, ZNF324, CD44, GPR146, PRSS1, CGN, CLCF1, POGLUT3, PPIL6, TICRR, NUAK1, TRIM66, ADAMTS20, NKX3-2, VPS13C, TAS1R2, TAS2R60, DOP1B, PLEC, HLA-DQA1, PLXNA2, FBRS, C1GALT1C1, BMP6, TULP4, OR5F1, ZNF429, OR52K2, IGSF3, BHMT2, TXNDC5, MXD3, HNRNPUL2, RMC1, GLG1, ABCC8, CFAP65, HK2, WFS1, PGLS, KDM5A, PODXL, MSI2, SMG5, CAMK2B, LOXL4, SMOC1, NUP188, VWA3B, ATAD2, DDX60L, KAT5, SASH1, SULT1C2, DAPL1, ZNF594, ST8SIA4, VPS39, BATF2, SPEG, FIGN, ATP5MF-PTCD1, ANKS1A, RPL14, MMP25, CSNK2A3, NOX3, KIAA0319L, SLC25A21, GCN1, TOPAZ1, KRTAP21-2, ZNF800, COL3A1, ADAMTS18, PDHX, TRIAP1, ODF1, VANGL2, PIK3AP1, ITIH2, GTF3C1, MCM8, IST1, SREBF2, EIF2AK4, CEACAM3, USH1C, SPAG9, SV2B, DHRS11, DSG4, UTP4, TENT5A, MAN2B2, SUSD3, FSTL5, SLC17A8, CHST5, UVSSA, MOB2, ZNF845, GCHFR, MLYCD, SNX25, SERPINB11, GOLGA6L2, SMARCA1, PSORS1C1, DNAH14, MSH5, STK32B, ANKRD34B, COL5A2, PCCB, TOX2, ABCG8, FBN2, ZNF473, MTA1, SHCBP1L, SCN3A, CATSPER1, RHOT2, BRCA2, SLC51A, DNPEP, ABCA7, CAMTA1, ILF3, GRIK2, ARAP3, CCDC9B, FGFR2, GFER, DOCK7, DOCK5, HAP1, TINAG, MACF1, ABCC12, MYPN, ITGB6, C2orf80, TNN, PDLIM7, ADGRG5, SKOR1, GATB, MYH8, MINAR1, SUZ12, FOXL2, COL6A3, PCDHA2, PDE11A, CDH1, HEG1, SRGAP2, SCNN1B, IFI44L, MYO15A, ASPM, SLC26A11, H1-2, TDRD6, ALDH5A1, RNASE8, ITGAM, CUX1, MTNR1A, SNAP29, CNMD, EMILIN2, MYO16, OR2M4, TACC3, GDPD5, ABITRAM, KRT20, HRNR, ARVCF, PDZD2, ARL13B, C3orf80, MEA1, ZNF317, ADAM8, SPESP1, ZNF469, MED16, RICTOR, RBPMS2, HMBS, MED17, F12, COL5A1, VPS13D, CABIN1, RIOK1, GNLY, DISP3, CATSPERT, RAVER1, APBA3, NTHL1, CATSPER4, SIGLEC1, EHHADH, NEB, DUSP9, SYTL1, CEBPZ, ANO8, DEFB132, TNRC6B, LUM, RGS14, TEKTL1, NCAPD2, PXMP2, DNAH9, ZBED8L, ZDBF2, APOF, OR6F1, FLNC, IFT56, PRDM10, BCLAF1, DIP2A, ARHGEF25, LTBP3, ATAD5, NKAIN2, ODAD1, TMC5, SDK1, PREPL, CRYBA4, FBF1, NMS, PIGZ, FCHO1, ACSM4, MYOM2, AFG1L, HTR3D, SLC15A3, ENTPD3, PPL, DNMBP, SRBD1, PALM3, PTCD3, ADAMTSL1, TAF1A, BRD10, KALRN, NECTIN3, UTP14A, ECT2L, BSN, FAM117A, METTL27, RGL1, BMP8B, ZMIZ2, ANK1, REXO1, PRXL2A, GRAMD1B, CEP112, ZNF230, IGSF21, LMTK2, PHOX2A, EHBP1L1, AQP5, WNT11, NUP205, ARRDC2, RHBDD3, NKAPD1, GNL2, TRRAP, ACSM3, KRTAP5-1, ZNF862, DNAJB1, COL27A1, VLDLR, TTBK1, CEP152, EPX, NRK, HS6ST3, PDCL3, RSPO4, F13B, MTMR6, MCPH1, MYDGF, CHSY3, BICRA, HLA-DQA2, RRP8, OR4E2, OTUD4, C2CD2L, JCAD, SDIM1, HELZ2, SLC25A25, C5orf22, WNK2, TRPM6, MAGED2, ZSCAN30, MIEF1, TMPO, TRIM54, LRRC40, PDGFRL, DIPK1B, DENND2C, OR4N2, KIAA0513, TNRC6A, ATP8B1, PI4KA, DNAJC13, EP300, RSPH9, CHAC2, BTBD1, PTGDR, ZW10, ZNF334, ATR, CHCHD6, DRC7, SBF1, SHPK, DCAF10, VKORC1, SPHK2, RPTN, NOTCH2, ZNF417, NUDT13, FN3K, DMD, ADGRG7, OR8B3, GPR19, C1orf54, USP32, SLC35F1, ABLIM2, MYBPC3, MTA3, UGGT2, SPATA18, SLFN14, FMO1, TRAF2, HDDC2, TMF1, SAXO6, LRRC9, KCNT2, CCR3, TIMM44, ACTBL2, ABHD2, GSK3B, SACK1D, ZAN, BCAR1, STAT6, MATN4, PCDH20, CTSE, PDCD11, CTBP2, SORCS3, ADAM18, CCDC88B, FILIP1L, DMXL1, SKIC3, GNL1, INTS4, IP6K3, ITGA10, AGTPBP1, KRT33A, RUNX1T1, COA4, PCSK1, TRAF3, F5, AKR1E2, ITGAL, PABPC3, DQX1, OR8U3, H1-3, ABHD12, NDST4, CCDC122, OASL, FARP2, ARSD, CDH13, KRTAP4-11, HERC2, NUP210, BTK, CARD8, ZNF586, DGKQ, PLEKHH3, PTPRQ, ARHGAP24, AP3D1, MAGEB6, MTNAP1, CYSRT1, ARHGEF1, UNC13C, DRC4, C16orf96, SLC36A4, HMGCLL1, DDX11, CNGA1, SCAPER, CCDC170, FOXC1, SLC11A1, C8orf34, DRD4, NOTCH1, EPHA6, OSMR, TRABD2A, TADA1, PHLDB1, HTT, TMEM117, AEBP1, UIMC1, ATM, TP53, PSMB5, TCERG1, SYCP1, MARCHF7, ATP12A, STX11, LTF, TAF7, TUBA8, TREM2, AKAP9, CBARP, SOWAHC, ADGRB3, SPATA31D1, ANGEL2, SLC3A2, PRDM13, TMIGD2, EFS, KAT6B, AJAP1, SEMA4D, ULK1, STARD8, FABP6, GSTA5, ALDH1B1, VWA7, LRR1, INTS8, SORL1, FBXW12, SAMD11, TRIB3, FSTL4, HHIPL2, LILRA1, CFAP20, HARS2, PKN3, MOV10L1, ANKRD17, HP, PPP1R12B, C3AR1, AMT, RNF133, C6orf136, LCE1F, PRSS53, PTPRU, KIF13B, MLIP, NFE2L3, LATS2, PLCL1, ESYT1, SON, ATP6V1D, PHLDA3, PCNX2, ALDH3B2, NRP1, CUL4B, CIZ1, OBSCN, MMP20, GRM4, ATP2A3, IKZF3, OR6Q1, FGGY, PNLIPRP1, SLC26A8, FLG, PRKAA1, USP28, WNT6, DIDO1, PACSIN2, GSTM5, TLN1, PPM1M, NPFFR1, TWF2, PRKN, KL, TIGD1, DFFA, LRP11, CEP192, IARS1, KCNA5, NEDD4, WASF2, MELK, TRPM7, SH3PXD2B, ZBED3, MFGE8, KMT2C, SMARCAL1, CAND2, INO80D, DNASE1L2, ITGA7, COL4A5, ACSS3, WASF1, AVPR1B, RAB3GAP2, KIF4A, PCDHGA9, COL6A2, PCLO, SLC10A6, OMA1, PCDH11X, CD22, BCL2L12, XYLT2, MAN2B1, EPHB6, LRRC7, HAUS3, PRRC2A, SMC2, GRIK3, SLC16A7, LOX, FLNA, CNNM3, HECTD1, TMEM247, TMEM214, KIF21B, E2F1, BLTP3A, RNH1, PCDH7, OR4S1, DOK7

Column: oncotarget-08-112313-s006.xlsx-RNASeq_DiffExp_iBET_Sens_vs_Res-Gene_Symbol
Caption: extract baseline gene expression estimates from NMC cell lines and the non-tumor line P896-FB (**Supplementary DataFile 5**)
Genes (343): SNAI1, NEFH, CHRNE, STING1, HCST, SLC25A27, SMOC2, ENTREP3, SEMA3F, LRIG3, PPP1R9A, C6orf141, LAMC2, HOXB5, IFFO2, MEX3C, SMAD7, TNFSF12, ARL14, MGAT5B, DDX23, CHD5, PGPEP1, GLDC, TMEM45A, GSTM4, KRT71, ACP3, MTTP, FOS, S1PR3, SOX21, IFITM1, TRMT10A, EPS8L3, MASP1, LRRK1, GNG11, BARX1, METTL24, CAND2, TCOF1, ACTN3, PNPLA3, NDRG1, TRUB1, NOMO3, CEP170, SST, TIMM9, CD109, TTC7A, RPRM, REG3A, IGFBP2, HRC, VIM, RPS10, FOXA1, NLGN4Y, HOPX, PDE4B, DAPP1, ANKRD29, SOX18, PRND, SMIM14, ZBTB18, CTNNBIP1, EOMES, KCNK1, FOXD3, KRT78, ENTREP1, PI15, C4orf17, FHOD3, ZNF714, SLC38A3, PNPLA5, PTPRC, ZC3H12B, SAP25, MDFI, CMC1, ZFAND1, KCNG1, OOEP, GRB14, PGAP4, VCAN, HEBP1, ITPRID2, TSPAN5, IFITM10, AQP3, NPY5R, C2CD4C, GAP43, TINCR, HES7, SLC4A3, BOD1, CDH24, CFAP90, CACNA1H, UFM1, FMN2, CLCF1, RBBP8, JUP, CEACAM6, GLCCI1, RNF125, LYPD1, HMGCLL1, KRT5, LYPD3, GPRC5C, FAM53B, SEMA3B, IGFBP4, KLK7, NEB, NME5, PLPP4, LRP10, C11orf98, PPARG, TM4SF1, CEACAM5, GDF5, HES1, CSF1, TNS1, DDX43, DPP3, IGLL5, AJUBA, KLF3, IL1A, SCRN3, EPHX4, GSDMA, NCK2, SLC7A11, SYTL1, TDRD5, MUC16, CCDC69, KLHDC7A, FGFBP2, ZNF365, GRM4, TEX19, GPR85, RGL3, MACROD2, SPRR1A, PSD4, COL24A1, C8orf34, TBC1D2, HSPB2, TMEM121B, IQSEC2, PRR35, TRIM49, EFNB1, MAB21L4, ACTG2, A2ML1, SPECC1, ATP9A, MEF2C, C1orf116, ACP7, VAMP4, ATP6V1G3, FOSB, AGR2, DGKB, MEIS1, TEF, AOAH, COX6B2, KRT17, PRKCQ, MCTP2, PAQR9, KRT77, KRT81, RFXAP, LCN10, RAD51B, ITGB8, DTX4, IL18, SGIP1, RET, DOK7, PPM1K, SLC8A2, FUT9, GCN1, C14orf132, SNCA, ACKR3, C17orf107, EIF1B, MOBP, ALDH3A1, MISP, SYT3, B3GALT2, FAT3, IRS1, NLRP2, NEDD9, CDH10, APBB2, SLC25A43, ORAI3, CACNA1G, TNFRSF1A, SDC4, FGFBP1, TSPAN13, ETV1, CX3CL1, FAM184A, DLX4, ITGA10, KRT84, SFMBT2, FRMD4A, PYGL, AR, QPRT, SDCCAG8, TOX4, ICA1, BRD2, BARX2, WNT4, KRT86, EPB41L1, CD82, KREMEN1, HELT, KCNV1, CDH2, APOA2, VSTM4, ASRGL1, BLVRB, MYEOV, CYP39A1, MAT2B, H1-2, CSPG5, WNT5A, RPS15A, ABCB1, SYNGR3, ETHE1, STARD5, EML5, KCNE1, SELENBP1, PID1, SYN1, ISM2, LINGO2, BCO2, HBA2, ZNF185, RHOBTB2, TPT1, MUC7, EFEMP1, RCAN2, SLC29A2, SP6, GPR39, KRT4, PRDM16, KRT6C, HOXB7, ATOH1, PRAC2, COLEC11, CYP4F11, LRRC4B, UBXN10, IP6K3, GPC4, APBA1, GJB3, CSPG4, FBXL17, STARD10, TLCD2, ENKUR, ADAMTS4, ELMO1, PCDHA4, ZC4H2, AKT3, ETS1, ZFP36L2, PILRB, TTC6, SRPX, CDA, RNF185, DYNC1I1, NINJ1, EDNRA, FER1L5, BRSK2, FAM13C, FAM20C, SLC27A3, BCAM, NPY1R, KCND2, DEF6, CERKL, ZSWIM5, SEMA3C, ETS2, STAU2, RIPPLY2, EDN1, CHI3L1, BLTP2, TBR1, ERBB4, CA2, TRPC1, PLAU, PALLD
